Source: Rummagene, which extracts columns of genes from supplementary tables. Genes are given as human symbols even where the study used another organism, and not in the table's order.

Genes (1176): A2M, ABCA8, ABI3, ABL1, ACADVL, ACD, ACLY, ACVR1B, ADAMTS5, ADCK5, ADCY5, ADIPOR2, ADPGK, AFF4, AGO1, AGO3, AGO4, AGPAT2, AGT, AGTR1, AIFM1, AKR1B1, AKT1, AKT1S1, AKT3, ALDH1A3, ALDH3A2, ALG6, ALOX15B, AMBRA1, ANAPC1, ANAPC10, ANAPC11, ANAPC15, ANAPC16, ANAPC2, ANAPC4, ANAPC5, ANAPC7, ANG, ANGPT1, ANGPTL4, ANP32B, ANXA3, ANXA5, AOPEP, APEX1, APLP1, APOC3, APOD, APOE, APOL1, APOL3, APP, APTX, AR, AREG, ARG2, ARHGAP1, ARL6IP4, ARPC1B, ARRDC4, ASF1A, ASPH, ATF2, ATF3, ATF7IP, ATG10, ATG12, ATG13, ATG14, ATG16L1, ATG3, ATG4A, ATG5, ATG7, ATM, ATOSB, ATP5PO, ATR, AURKA, AXL, B2M, B4GALT7, BACE1, BAG3, BAK1, BATF2, BAX, BCL2, BCL2L12, BCL2L2, BCL6, BDNF, BECN1, BEX3, BGLAP, BHLHE40, BIRC3, BLCAP, BLK, BLM, BLOC1S3, BLVRA, BMAL1, BMI1, BMP2, BMP6, BMPR1A, BRAF, BRAP, BRCA1, BRCA2, BRD7, BSCL2, BTG3, BTN1A1, BUB1B, BUB3, C14orf93, C18orf32, C1QA, C1QB, C1QC, C2orf42, C3, C4A, C7, CABIN1, CACNA1A, CALR, CAT, CATSPERG, CAV1, CAVIN1, CBX2, CBX4, CBX6, CBX7, CBX8, CCDC174, CCDC34, CCDC59, CCDC85B, CCL1, CCL13, CCL16, CCL2, CCL20, CCL24, CCL26, CCL3, CCL3L1, CCL4, CCL5, CCL7, CCL8, CCN1, CCN2, CCNA1, CCNA2, CCND1, CCND2, CCND3, CCNE1, CCNE2, CD163L1, CD44, CD55, CD82, CD9, CDC16, CDC23, CDC25B, CDC26, CDC27, CDC42, CDC50A, CDHR4, CDK1, CDK18, CDK2, CDK2AP1, CDK4, CDK6, CDK7, CDKN1A, CDKN1B, CDKN1C, CDKN2A, CDKN2AIP, CDKN2B, CDKN2C, CDKN2D, CEBPA, CEBPB, CENPA, CETP, CGAS, CHEK1, CHEK2, CHMP5, CHPF2, CIP2A, CISD2, CITED2, CKB, CLDN1, CLIC4, CLIP1, CLOCK, CLTB, CLU, CNR1, COL10A1, COL17A1, COL1A1, COL1A2, COL3A1, COQ7, COX7A1, CPEB1, CREB1, CREBBP, CREG1, CRYAB, CRYZL1, CSF1, CSF2, CSF2RB, CSNK1A1, CSNK1E, CSNK2A1, CST4, CTC1, CTF1, CTNNAL1, CTNNB1, CTSB, CTSS, CXCL1, CXCL10, CXCL12, CXCL14, CXCL16, CXCL2, CXCL3, CXCL8, CXCR2, CYP1B1, CZIB, DBN1, DCLK1, DDA1, DDB2, DDIT3, DEK, DERL1, DGAT1, DGCR8, DGKA, DHCR24, DHPS, DHRS7, DHX9, DIO2, DKK1, DLL3, DLX2, DNAI3, DNAI4, DNAJA3, DPY30, DUSP16, DUSP3, DUSP6, DYNC2I2, DYNLT3, E2F1, E2F2, E2F3, ECRG4, EDN1, EED, EEF1A1, EEF1E1, EEF2, EEFSEC, EFCAB14, EFEMP1, EGF, EGFR, EGR1, EHF, EHMT1, EHMT2, EIF2S2, EIF5A2, ELMOD1, ELN, EMD, ENDOG, EP300, EP400, EPHA3, EPOR, EPS8, ERBB2, ERCC1, ERCC2, ERCC3, ERCC4, ERCC5, ERCC6, ERCC8, EREG, ERF, ERRFI1, ESM1, ESR1, ETS1, ETS2, EWSR1, EZH2, F3, FAM234B, FAS, FASTK, FBXO31, FBXO5, FCGR2A, FCGR2B, FEN1, FGF1, FGF2, FGF21, FGF23, FGF7, FGFR1, FH, FILIP1L, FKBP8, FLT1, FN1, FOS, FOXD4L1, FOXM1, FOXO1, FOXO3, FOXO4, FXR1, FZR1, G6PD, GABARAP, GABARAPL1, GABARAPL2, GABBR2, GAPDH, GATA4, GBE1, GBP2, GBX2, GCA, GCLC, GCLM, GDF11, GDF15, GEM, GFAP, GFY, GH1, GHR, GHRH, GHRHR, GKN1, GLB1, GMFG, GMPR, GNG11, GNS, GOT1, GPN3, GPNMB, GPR155, GPX1, GPX4, GRB2, GRK6, GRN, GSK3A, GSK3B, GSN, GSR, GSS, GSTA1, GSTA4, GSTP1, GTF2H2, GUK1, H1-0, H1-1, H1-2, H1-3, H1-4, H1-5, H2AB1, H2AC14, H2AC18, H2AC19, H2AC20, H2AC4, H2AC6, H2AC7, H2AC8, H2AJ, H2AX, H2AZ1, H2AZ2, H2BC1, H2BC10, H2BC11, H2BC12, H2BC12L, H2BC13, H2BC14, H2BC15, H2BC17, H2BC21, H2BC26, H2BC3, H2BC4, H2BC5, H2BC6, H2BC7, H2BC8, H2BC9, H3-3A, H3-3B, H3-4, H3C1, H3C10, H3C11, H3C12, H3C13, H3C14, H3C15, H3C2, H3C3, H3C4, H3C6, H3C7, H3C8, H4C1, H4C11, H4C12, H4C13, H4C14, H4C15, H4C2, H4C3, H4C4, H4C5, H4C6, H4C8, H4C9, HAUS4, HAUS5, HBA1, HBG1, HBG2, HBP1, HBS1L, HCST, HDAC1, HDAC2, HDAC3, HDAC4, HELLS, HEPACAM, HERC5, HESX1, HGF, HIC1, HIF1A, HIRA, HIVEP1, HJURP, HK3, HLA-G, HMGA1, HMGA2, HMGB1, HMGB2, HMGN2, HNRNPA1, HNRNPM, HNRNPR, HOXB7, HOXC4, HPS5, HRAS, HSD17B2, HSF1, HSP90AA1, HSPA1A, HSPA1B, HSPA2, HSPA5, HSPA8, HSPA9, HSPB2, HSPD1, HTATIP2, HTRA2, HTT, ICAM1, ICAM3, ID1, ID2, ID4, IFI16, IFI27, IFIT1, IFIT2, IFNB1, IFNG, IGF1, IGF1R, IGF2, IGFBP1, IGFBP2, IGFBP3, IGFBP4, IGFBP5, IGFBP6, IGFBP7, IGSF3, IKBKB, IL10, IL13, IL15, IL18, IL1A, IL1B, IL2, IL24, IL2RG, IL3, IL32, IL33, IL6, IL6R, IL6ST, IL7, IL7R, ING1, ING2, INHA, INHBA, INS, INSR, IPCEF1, IQGAP2, IRF1, IRF3, IRF5, IRF7, IRS1, IRS2, ISG15, ISG20, ITGA2, ITGAM, ITGB1BP2, ITGB4, ITPK1, ITPKA, ITPKB, ITSN2, IVNS1ABP, JAK2, JCAD, JCHAIN, JMJD7, JUN, JUND, KANTR, KAT5, KAT6A, KCNA3, KCNJ12, KDM4A, KDM5B, KDM6B, KIAA1671, KIR2DL4, KITLG, KL, KLC1, KMT2A, KRAS, KSR2, LAMP1, LAMP2, LAPTM5, LATS1, LCAT, LCP1, LDAF1, LEO1, LEP, LEPR, LGALS3, LGALS9, LIMA1, LIMK1, LIMS1, LITAF, LMNA, LMNB1, LRP10, LRP2, LYZ, MAD2L1, MAGEA2, MAGEA2B, MAGEB6, MAGOH, MAGOHB, MAMDC4, MAP1LC3A, MAP1LC3B, MAP1LC3C, MAP2K1, MAP2K2, MAP2K3, MAP2K4, MAP2K6, MAP2K7, MAP3K3, MAP3K5, MAP3K6, MAP3K7, MAP4K1, MAP4K4, MAPK1, MAPK10, MAPK11, MAPK12, MAPK14, MAPK3, MAPK7, MAPK8, MAPK9, MAPKAPK2, MAPKAPK3, MAPKAPK5, MAPT, MARCHF5, MAST1, MATK, MAX, MCL1, MCRS1, MDH1, MDM2, MDM4, ME1, ME2, MECP2, MED1, MGST1, MIF, MINK1, MLH1, MLKL, MLST8, MME, MMP1, MMP10, MMP12, MMP13, MMP14, MMP2, MMP3, MMP9, MNT, MOB3A, MORC3, MOV10, MPEG1, MRE11, MRPS24, MSN, MSRA, MT-CO1, MT1E, MT1F, MTOR, MVK, MXD1, MXD4, MXI1, MYC, MYD88, MYLK, NADK, NANOG, NAP1L4, NBN, NCOR1, NCOR2, NCSTN, NDN, NDRG1, NDUFA12, NDUFC1, NEK1, NEK4, NEK6, NEURL3, NFE2L1, NFE2L2, NFKB1, NFKB2, NFKBIA, NGF, NGFR, NINJ1, NKIRAS1, NME2, NOG, NOL3, NOTCH3, NOX4, NPC2, NPM1, NR2E1, NR3C1, NRF1, NRG1, NRM, NSMCE2, NT5C, NTAQ1, NTN4, NUAK1, NUDT1, NUP62, OASL, OPA1, OPTN, OTX2, OVGP1, P3H1, P4HA2, PAK4, PAM, PAPPA, PARP1, PATZ1, PAWR, PBRM1, PCGF2, PCIF1, PCK1, PCMT1, PCNA, PCSK6, PDCD10, PDCD4, PDGFB, PDGFRA, PDGFRB, PDHA1, PDIK1L, PDK1, PDLIM1, PDP2, PDPK1, PDZD2, PEA15, PEBP1, PECAM1, PEX19, PEX5, PGF, PHC1, PHC2, PHC3, PIAS4, PIGF, PIK3C2A, PIK3C3, PIK3CA, PIK3CB, PIK3CG, PIK3R1, PIK3R5, PIM1, PIN1, PKM, PLA2G4C, PLA2R1, PLAT, PLAU, PLAUR, PLCG2, PLK2, PLK3, PLOD1, PLXNA3, PMAIP1, PMCH, PML, PMVK, PNPT1, POFUT2, POLA1, POLB, POLD1, POLG, PON1, POT1, POU1F1, POU5F1, PPARA, PPARG, PPARGC1A, PPM1B, PPM1D, PPP1CA, PPP2R5B, PRDX1, PRELP, PRKCA, PRKCD, PRKCH, PRKDC, PRMT6, PROP1, PROX1, PRPF19, PSEN1, PSMB5, PSMD11, PSMD14, PSTPIP2, PTBP1, PTCHD4, PTEN, PTGER2, PTGES, PTGES3, PTGS2, PTK2, PTK2B, PTPN1, PTPN11, PTTG1, PYCR1, R3HCC1L, RAB13, RAB31, RAB5B, RABGGTA, RAC1, RAD21, RAD50, RAD51, RAD52, RAE1, RAF1, RAI14, RAPGEF4, RASA3, RASSF3, RB1, RB1CC1, RBBP4, RBBP7, RBL1, RBL2, RBM10, RBM14, RBP2, RBX1, RECQL4, RELA, RET, RFPL4A, RGL2, RGN, RHOB, RICTOR, RIGI, RING1, RNASEL, RND3, RNF103, RNF111, RNF2, RNF213, ROMO1, RPA1, RPL7A, RPS27A, RPS6KA1, RPS6KA2, RPS6KA3, RPS6KA5, RPS6KA6, RRAS, RSL1D1, RSPO3, RTEL1, RUNDC1, RUNX1, RUVBL2, S100A11, S100A4, S100A6, S100B, SAMD9L, SARAF, SCAMP4, SCMH1, SCOC, SDHC, SELENOH, SELPLG, SEMA3F, SENP1, SENP2, SENP7, SERPINB2, SERPINB4, SERPINE1, SERPINE2, SERPING1, SFN, SFPQ, SGK1, SH3GLB1, SHC1, SIK1, SIM2, SIN3A, SIN3B, SIRT1, SIRT3, SIRT6, SIRT7, SIX1, SLC10A3, SLC13A1, SLC13A3, SLC16A14, SLC16A3, SLC16A7, SLC23A3, SLC25A45, SLC30A10, SLC39A1, SLC39A2, SLC39A3, SLC39A4, SLC4A4, SLC9A7, SLCO2B1, SMAD3, SMAD4, SMARCA4, SMARCB1, SMC5, SMC6, SMCO3, SMG1, SMPD1, SMURF2, SNAI1, SNCA, SNCG, SNRPA, SOCS1, SOCS2, SOD1, SOD2, SOD3, SORBS2, SOS1, SOX2, SOX5, SP1, SPARC, SPI1, SPIDR, SPIN1, SPOP, SPP1, SPRTN, SPX, SQSTM1, SRC, SREBF1, SRF, SRPX, SRPX2, SRSF1, SRSF2, SRSF4, SRSF7, SST, SSTR3, STAT1, STAT3, STAT5A, STAT5B, STK11, STK32C, STK38L, STK40, STUB1, STX3, SUMO1, SUN1, SUPT5H, SUZ12, SYK, TAC3, TACC3, TAF1, TAF13, TAF6, TAP1, TBP, TBX2, TBX3, TCF3, TECR, TERF1, TERF2, TERF2IP, TERT, TES, TFAP2A, TFAP4, TFDP1, TFDP2, TGFB1, TGFB1I1, THAP6, THAP7, THBS1, THOC6, TIMP2, TINF2, TLR3, TMCO6, TMED10, TMEM217, TMEM59, TMEM87B, TMSB4X, TNF, TNFAIP2, TNFAIP3, TNFRSF10C, TNFRSF11B, TNFRSF18, TNFRSF1A, TNFRSF1B, TNFSF13, TNFSF13B, TNFSF15, TNIK, TNRC6A, TNRC6B, TNRC6C, TOLLIP, TOP1, TOP2A, TOP2B, TOP3B, TP53, TP53BP1, TP63, TP73, TPCN2, TPP2, TPR, TPRG1L, TRA2B, TRAP1, TRAPPC12, TRIM28, TRIM35, TRNAU1AP, TRPM8, TRPV1, TSPAN12, TSPAN13, TSPYL5, TUBGCP2, TWIST1, TXN, TXNIP, TYK2, UBA52, UBB, UBC, UBE2C, UBE2D1, UBE2E1, UBE2I, UBE2S, UBE4B, UBN1, UBTD1, UCHL1, UCP1, UCP2, UCP3, UFM1, UGT2B15, ULK1, ULK3, UQCRC1, USF2, USP1, UVRAG, VAMP8, VASH1, VAT1, VCP, VEGFA, VEGFC, VENTX, VGF, VIM, VTN, VWF, WFDC1, WNT1, WNT16, WNT2, WRN, WT1, WWP1, XAF1, XPA, XRCC5, XRCC6, YAP1, YBX1, YPEL3, YWHAZ, ZBTB12, ZBTB7A, ZDHHC12, ZFP36, ZFYVE1, ZKSCAN3, ZMAT3, ZMIZ1, ZMPSTE24, ZNF148, ZNF2, ZNF277, ZNF354A, ZNF490, ZNF564, ZNF628, ZNF674, ZNFX1, ZNHIT1
Column: 13048_2023_1338_MOESM2_ESM.xlsx-ASIGs-AAK1
Caption: Totally, we obtained 1**2**  Additional file 2: Table S2. List of aging and senescence-associated genes

Genes (276): AAK1, ABI3, ACLY, ADCK5, AGT, AKR1B1, AKT1, ALOX15B, AR, ARPC1B, ASF1A, ASPH, ATF7IP, ATM, AURKA, AXL, BAG3, BCL6, BHLHE40, BLK, BLVRA, BMI1, BRAF, BRCA1, BRD7, BTG3, CAV1, CAVIN1, CBX7, CBX8, CCN1, CCND1, CDK1, CDK18, CDK2AP1, CDK4, CDK6, CDKN1A, CDKN1B, CDKN1C, CDKN2A, CDKN2AIP, CDKN2B, CEBPB, CENPA, CHEK1, CIP2A, CKB, CPEB1, CSNK1A1, CSNK2A1, CTNNAL1, CXCL1, CXCL8, DDB2, DEK, DGCR8, DHCR24, DHX9, DLX2, DPY30, DUSP16, DUSP3, E2F1, EHF, ENDOG, EPHA3, ERRFI1, ETS1, ETS2, EWSR1, EZH2, FASTK, FBXO31, FOS, FOXM1, FOXO3, FXR1, G6PD, GAPDH, GATA4, GKN1, GLB1, GNG11, GRK6, HDAC1, HDAC4, HEPACAM, HIVEP1, HJURP, HK3, HMGB1, HRAS, HSPA5, HSPB2, ID1, ID4, IFNG, IGFBP1, IGFBP3, IGFBP5, IGFBP6, IL1A, ING1, ING2, IRF3, IRF5, IRF7, ITGB4, ITPK1, ITPKB, ITSN2, KCNJ12, KDM4A, KDM5B, KL, KSR2, LATS1, LEO1, LGALS3, LIMA1, LIMK1, MAD2L1, MAGEA2, MAGOH, MAGOHB, MAP2K1, MAP2K2, MAP2K3, MAP2K6, MAP2K7, MAP3K6, MAP3K7, MAP4K1, MAPK12, MAPK14, MAPKAPK5, MAST1, MATK, MCL1, MCRS1, MDH1, MECP2, MMP9, MOB3A, MORC3, MVK, MXD4, MYC, MYLK, NADK, NANOG, NDRG1, NEK1, NEK4, NEK6, NFE2L2, NINJ1, NOTCH3, NOX4, NR2E1, NTN4, NUAK1, OTX2, P3H1, PAK4, PATZ1, PBRM1, PCGF2, PDCD10, PDIK1L, PDPK1, PDZD2, PEBP1, PEX19, PIAS4, PIK3C2A, PIK3R5, PIM1, PKM, PLA2R1, PML, PMVK, PNPT1, POT1, POU5F1, PPM1B, PPM1D, PRKCD, PRKCH, PRMT6, PROX1, PRPF19, PSMB5, PSMD14, PTTG1, RAD21, RAF1, RB1, RBP2, RBX1, RNASEL, RPS6KA6, RSL1D1, RUNX1, RUVBL2, SELENOH, SENP1, SENP2, SENP7, SERPINE1, SFN, SGK1, SIK1, SIN3B, SIRT1, SIRT6, SIX1, SLC13A3, SLC16A7, SMARCA4, SMARCB1, SMG1, SMURF2, SNAI1, SOCS1, SOD1, SORBS2, SOX2, SOX5, SP1, SPIN1, SPOP, SRC, SREBF1, SRSF1, STAT5B, STK32C, STK40, SUPT5H, SYK, TACC3, TBX2, TERF2, TERT, TFAP4, TFDP1, TGFB1I1, TLR3, TMSB4X, TNFSF13, TNFSF15, TOP1, TP53, TP63, TPR, TRIM28, TRPM8, TXN, TXNIP, TYK2, UBTD1, USP1, VEGFA, VENTX, WNT16, WNT2, WRN, WT1, WWP1, XAF1, YAP1, YPEL3, ZFP36, ZMAT3, ZNF148
Column: 13048_2023_1338_MOESM2_ESM.xlsx-All_gene_lists-Cell_age
Caption: Totally, we obtained 1**2**  Additional file 2: Table S2. List of aging and senescence-associated genes

Genes (306): A2M, ABL1, ADCY5, AGPAT2, AGTR1, AIFM1, AKT1, APEX1, APOC3, APOE, APP, APTX, AR, ARHGAP1, ATF2, ATM, ATP5PO, ATR, BAK1, BAX, BCL2, BDNF, BLM, BMAL1, BMI1, BRCA1, BRCA2, BSCL2, BUB1B, BUB3, C1QA, CACNA1A, CAT, CCN2, CCNA2, CDC42, CDK1, CDK7, CDKN1A, CDKN2A, CDKN2B, CEBPA, CEBPB, CETP, CHEK2, CISD2, CLOCK, CLU, CNR1, COQ7, CREB1, CREBBP, CSNK1E, CTF1, CTNNB1, DBN1, DDIT3, DGAT1, DLL3, E2F1, EEF1A1, EEF1E1, EEF2, EFEMP1, EGF, EGFR, EGR1, EIF5A2, ELN, EMD, EP300, EPOR, EPS8, ERBB2, ERCC1, ERCC2, ERCC3, ERCC4, ERCC5, ERCC6, ERCC8, ESR1, FAS, FEN1, FGF21, FGF23, FGFR1, FLT1, FOS, FOXM1, FOXO1, FOXO3, FOXO4, GCLC, GCLM, GDF11, GH1, GHR, GHRH, GHRHR, GPX1, GPX4, GRB2, GRN, GSK3A, GSK3B, GSR, GSS, GSTA4, GSTP1, GTF2H2, H2AX, HBP1, HDAC1, HDAC2, HDAC3, HELLS, HESX1, HIC1, HIF1A, HMGB1, HMGB2, HOXB7, HOXC4, HRAS, HSF1, HSP90AA1, HSPA1A, HSPA1B, HSPA8, HSPA9, HSPD1, HTRA2, HTT, IFNB1, IGF1, IGF1R, IGF2, IGFBP2, IGFBP3, IKBKB, IL2, IL2RG, IL6, IL7, IL7R, INS, INSR, IRS1, IRS2, JAK2, JUN, JUND, KCNA3, KL, LEP, LEPR, LMNA, LMNB1, LRP2, MAP3K5, MAPK14, MAPK3, MAPK8, MAPK9, MAPT, MAX, MDM2, MED1, MIF, MLH1, MSRA, MT-CO1, MT1E, MTOR, MXD1, MXI1, MYC, NBN, NCOR1, NCOR2, NFE2L1, NFE2L2, NFKB1, NFKB2, NFKBIA, NGF, NGFR, NOG, NR3C1, NRG1, NUDT1, PAPPA, PARP1, PCK1, PCMT1, PCNA, PDGFB, PDGFRA, PDGFRB, PDPK1, PEX5, PIK3CA, PIK3CB, PIK3R1, PIN1, PLAU, PLCG2, PMCH, PML, POLA1, POLB, POLD1, POLG, PON1, POU1F1, PPARA, PPARG, PPARGC1A, PPM1D, PPP1CA, PRDX1, PRKCA, PRKCD, PRKDC, PROP1, PSEN1, PTEN, PTGS2, PTK2, PTK2B, PTPN1, PTPN11, PYCR1, RAD51, RAD52, RAE1, RB1, RECQL4, RELA, RET, RGN, RICTOR, RPA1, S100B, SDHC, SERPINE1, SHC1, SIN3A, SIRT1, SIRT3, SIRT6, SIRT7, SLC13A1, SNCG, SOCS2, SOD1, SOD2, SP1, SPRTN, SQSTM1, SST, SSTR3, STAT3, STAT5A, STAT5B, STK11, STUB1, SUMO1, SUN1, TAF1, TBP, TCF3, TERF1, TERF2, TERT, TFAP2A, TFDP1, TGFB1, TNF, TOP1, TOP2A, TOP2B, TOP3B, TP53, TP53BP1, TP63, TP73, TPP2, TRAP1, TRPV1, TXN, UBB, UBE2I, UCHL1, UCP1, UCP2, UCP3, VCP, VEGFA, WRN, XPA, XRCC5, XRCC6, YWHAZ, ZMPSTE24
Column: 13048_2023_1338_MOESM2_ESM.xlsx-All_gene_lists-Gen_Age
Caption: Totally, we obtained 1**2**  Additional file 2: Table S2. List of aging and senescence-associated genes

Genes (39): ARRDC4, BLCAP, CCND3, CDC50A, CHPF2, CLDN1, DHRS7, DIO2, DNAI3, DNAI4, ELMOD1, FAM234B, FILIP1L, GPR155, H2AJ, JCAD, KIAA1671, LDAF1, LRP10, NCSTN, PAM, PDLIM1, PLOD1, POFUT2, PTCHD4, RND3, SAMD9L, SARAF, SLC16A14, SLC9A7, SLCO2B1, SMCO3, SRPX, SRPX2, STAT1, TAP1, TMEM59, TNFRSF10C, TNFSF13B
Column: 13048_2023_1338_MOESM2_ESM.xlsx-All_gene_lists-Casella_UP
Caption: Totally, we obtained 1**2**  Additional file 2: Table S2. List of aging and senescence-associated genes

Genes (110): AFF4, ALG6, ANAPC15, ANP32B, ARL6IP4, ATG4A, BLOC1S3, BRAP, BTN1A1, C14orf93, C18orf32, C2orf42, CATSPERG, CCDC174, CCDC34, CCDC59, CDHR4, CDKN1A, CRYZL1, CZIB, DHPS, DYNC2I2, EEFSEC, FOS, FOXD4L1, GFY, GPN3, H2AC20, H4C8, HAUS4, HAUS5, HMGB1, HMGN2, HNRNPA1, HNRNPM, HNRNPR, IFIT1, IFIT2, IPCEF1, ISG15, ITGAM, ITGB1BP2, JMJD7, KANTR, MAGEB6, MAMDC4, MAP1LC3B, MRPS24, NDUFA12, NDUFC1, NEURL3, NKIRAS1, NRF1, NRM, NT5C, NTAQ1, OVGP1, PCIF1, PLA2G4C, PPP2R5B, R3HCC1L, RASSF3, RBM10, RBM14, RFPL4A, RIGI, RNF103, RNF111, RPL7A, RTEL1, RUNDC1, SFPQ, SLC23A3, SLC25A45, SNRPA, SOS1, SPIDR, SREBF1, SRSF2, SRSF4, SRSF7, STK38L, STX3, TAC3, TAF6, TECR, THAP6, THAP7, THOC6, TMCO6, TMEM217, TPCN2, TPRG1L, TRA2B, TRAPPC12, TRIM35, TRNAU1AP, UBE4B, UFM1, UGT2B15, UQCRC1, ZBTB12, ZDHHC12, ZFYVE1, ZNF2, ZNF490, ZNF564, ZNF628, ZNF674, ZNFX1
Column: 13048_2023_1338_MOESM2_ESM.xlsx-All_gene_lists-sencan_geneset
Caption: Totally, we obtained 1**2**  Additional file 2: Table S2. List of aging and senescence-associated genes

Genes (28): ACADVL, ADPGK, ATOSB, B4GALT7, BCL2L2, CCND1, CHMP5, DDA1, DGKA, DYNLT3, GBE1, KLC1, NOL3, P4HA2, PLK3, PLXNA3, POFUT2, RAI14, SCOC, SLC10A3, SLC16A3, TAF13, TMEM87B, TOLLIP, TSPAN13, UFM1, ZBTB7A, ZNHIT1
Column: 13048_2023_1338_MOESM2_ESM.xlsx-All_gene_lists-Hernandez
Caption: Totally, we obtained 1**2**  Additional file 2: Table S2. List of aging and senescence-associated genes

Genes (15): AKT1, CAT, FOXO3, GH1, GHR, HRAS, IGF1, IGF1R, PIK3CA, PIK3CG, PIK3R1, SHC1, SOD1, SOD2, SOD3
Column: 13048_2023_1338_MOESM2_ESM.xlsx-All_gene_lists-BIOCARTA_LONGEVITY_PATHWAY
Caption: Totally, we obtained 1**2**  Additional file 2: Table S2. List of aging and senescence-associated genes

Genes (54): ADIPOR2, ANXA3, ANXA5, APOD, B2M, C1QA, C1QB, C1QC, C3, C4A, CLIC4, CLU, CTSS, DCLK1, DERL1, EFCAB14, EFEMP1, FCGR2A, FCGR2B, GBP2, GFAP, GNS, GPNMB, GSTA1, H1-2, HBA1, HCST, HLA-G, IL33, JCHAIN, LAPTM5, LGALS3, LITAF, LYZ, MGST1, MPEG1, MSN, MT1F, NDRG1, NPC2, PCSK6, PSMD11, PTGES3, RASA3, RNF213, S100A4, S100A6, SERPING1, SGK1, SPP1, TMED10, TXNIP, VAT1, VWF
Column: 13048_2023_1338_MOESM2_ESM.xlsx-All_gene_lists-MAGALHAES_AGING_UP
Caption: Totally, we obtained 1**2**  Additional file 2: Table S2. List of aging and senescence-associated genes

Genes (77): ALDH1A3, AOPEP, CCN2, CCND1, CD44, CDKN1A, CDKN1C, CDKN2A, CDKN2B, CDKN2D, CITED2, CLTB, COL1A2, CREG1, CRYAB, CXCL14, CYP1B1, EIF2S2, ESM1, F3, FILIP1L, FN1, GSN, GUK1, HBS1L, HPS5, HSPA2, HTATIP2, IFI16, IFNG, IGFBP1, IGFBP2, IGFBP3, IGFBP4, IGFBP5, IGFBP6, IGFBP7, IGSF3, ING1, IRF5, IRF7, ISG15, MAP1LC3B, MAP2K3, MDM2, MMP1, NDN, NME2, NRG1, OPTN, PEA15, RAB13, RAB31, RAB5B, RABGGTA, RAC1, RBL2, RGL2, RHOB, RRAS, S100A11, SERPINB2, SERPINE1, SMPD1, SMURF2, SOD1, SPARC, STAT1, TES, TFAP2A, TGFB1I1, THBS1, TNFAIP2, TNFAIP3, TP53, TSPYL5, VIM
Column: 13048_2023_1338_MOESM2_ESM.xlsx-All_gene_lists-FRIDMAN_SENESCENCE_UP
Caption: Totally, we obtained 1**2**  Additional file 2: Table S2. List of aging and senescence-associated genes

Genes (103): ABL1, AKT3, ARG2, ATM, ATR, B2M, BCL2, BCL2L12, BCL6, BGLAP, BMAL1, BMPR1A, BRCA2, CALR, CDK6, CDKN1A, CDKN2A, CDKN2B, CGAS, CHEK1, CHEK2, CTC1, DNAJA3, ECRG4, EEF1E1, ERCC1, FBXO5, FOXM1, FZR1, H2AX, HLA-G, HMGA1, HMGA2, HRAS, ICAM1, ID2, ING2, KAT6A, KIR2DL4, KRAS, LIMS1, LMNA, MAGEA2, MAGEA2B, MAP2K1, MAP3K3, MAPK14, MAPKAPK5, MARCHF5, MIF, MME, MNT, MORC3, MTOR, NEK4, NEK6, NOX4, NPM1, NSMCE2, NUAK1, NUP62, OPA1, PAWR, PDCD4, PLA2R1, PLK2, PML, PNPT1, PRELP, PRKCD, PRKDC, PRMT6, PTEN, RBL1, ROMO1, RSL1D1, SERPINE1, SIRT1, SLC30A10, SMC5, SMC6, SOD1, SPI1, SRF, TBX2, TBX3, TERF2, TERT, TP53, TP63, TWIST1, ULK3, VASH1, WNT1, WNT16, WRN, YBX1, YPEL3, ZKSCAN3, ZMIZ1, ZMPSTE24, ZNF277, ZNF354A
Column: 13048_2023_1338_MOESM2_ESM.xlsx-All_gene_lists-GOBP_CELL_AGING
Caption: Totally, we obtained 1**2**  Additional file 2: Table S2. List of aging and senescence-associated genes

Genes (195): ACD, AGO1, AGO3, AGO4, ANAPC1, ANAPC10, ANAPC11, ANAPC15, ANAPC16, ANAPC2, ANAPC4, ANAPC5, ANAPC7, ASF1A, ATM, BMI1, CABIN1, CBX2, CBX4, CBX6, CBX8, CCNA1, CCNA2, CCNE1, CCNE2, CDC16, CDC23, CDC26, CDC27, CDK2, CDK4, CDK6, CDKN1A, CDKN1B, CDKN2A, CDKN2B, CDKN2C, CDKN2D, CEBPB, CXCL8, E2F1, E2F2, E2F3, EED, EHMT1, EHMT2, EP400, ERF, ETS1, ETS2, EZH2, FOS, FZR1, H1-0, H1-1, H1-2, H1-3, H1-4, H1-5, H2AB1, H2AC14, H2AC18, H2AC19, H2AC20, H2AC4, H2AC6, H2AC7, H2AC8, H2AJ, H2AX, H2AZ1, H2AZ2, H2BC1, H2BC10, H2BC11, H2BC12, H2BC12L, H2BC13, H2BC14, H2BC15, H2BC17, H2BC21, H2BC26, H2BC3, H2BC4, H2BC5, H2BC6, H2BC7, H2BC8, H2BC9, H3-3A, H3-3B, H3-4, H3C1, H3C10, H3C11, H3C12, H3C13, H3C14, H3C15, H3C2, H3C3, H3C4, H3C6, H3C7, H3C8, H4C1, H4C11, H4C12, H4C13, H4C14, H4C15, H4C2, H4C3, H4C4, H4C5, H4C6, H4C8, H4C9, HIRA, HMGA1, HMGA2, ID1, IFNB1, IGFBP7, IL1A, IL6, JUN, KAT5, KDM6B, LMNB1, MAP2K3, MAP2K4, MAP2K6, MAP2K7, MAP3K5, MAP4K4, MAPK1, MAPK10, MAPK11, MAPK14, MAPK3, MAPK7, MAPK8, MAPK9, MAPKAPK2, MAPKAPK3, MAPKAPK5, MDM2, MDM4, MINK1, MOV10, MRE11, NBN, NFKB1, PHC1, PHC2, PHC3, POT1, RAD50, RB1, RBBP4, RBBP7, RELA, RING1, RNF2, RPS27A, RPS6KA1, RPS6KA2, RPS6KA3, SCMH1, SP1, STAT3, SUZ12, TERF1, TERF2, TERF2IP, TFDP1, TFDP2, TINF2, TNIK, TNRC6A, TNRC6B, TNRC6C, TP53, TXN, UBA52, UBB, UBC, UBE2C, UBE2D1, UBE2E1, UBE2S, UBN1, VENTX
Column: 13048_2023_1338_MOESM2_ESM.xlsx-All_gene_lists-REACTOME_CELLULAR_SENESCENCE
Caption: Totally, we obtained 1**2**  Additional file 2: Table S2. List of aging and senescence-associated genes

Genes (33): A2M, ABCA8, ADAMTS5, ALDH3A2, APLP1, BACE1, C7, CCDC85B, CCND2, CDKN1A, CLIP1, COX7A1, GABBR2, GBX2, GMFG, HBG1, HBG2, HSD17B2, IVNS1ABP, LCAT, MMP3, NRG1, PSTPIP2, RAPGEF4, SIM2, SLC4A4, SNCA, TFAP4, TSPAN12, USF2, VAMP8, WFDC1, ZMAT3
Column: 13048_2023_1338_MOESM2_ESM.xlsx-All_gene_lists-TANG_SENESCENCE_TP53_TARGETS_UP
Caption: Totally, we obtained 1**2**  Additional file 2: Table S2. List of aging and senescence-associated genes

Genes (10): BRAF, FH, GOT1, MDH1, ME1, ME2, PDHA1, PDK1, PDP2, TP53
Column: 13048_2023_1338_MOESM2_ESM.xlsx-All_gene_lists-WP_TCA_CYCLE_IN_SENESCENCE
Caption: Totally, we obtained 1**2**  Additional file 2: Table S2. List of aging and senescence-associated genes

Genes (105): AKT1S1, AMBRA1, ATG10, ATG12, ATG13, ATG14, ATG16L1, ATG3, ATG5, ATG7, BCL2, BECN1, BMI1, BMP2, BRAF, CCL3, CD44, CDC25B, CDKN1A, CDKN1B, CDKN2A, CEBPB, COL10A1, COL1A1, COL3A1, CREG1, CXCL1, CXCL14, CXCL8, E2F1, FKBP8, FN1, GABARAP, GABARAPL1, GABARAPL2, GSK3B, GSN, HMGA1, HRAS, IFI16, IFNB1, IFNG, IGF1, IGF1R, IGFBP3, IGFBP5, IGFBP7, IL1A, IL1B, IL24, IL3, IL6, IL6R, IL6ST, ING1, ING2, INHBA, INS, IRF1, IRF5, IRF7, JUN, KMT2A, LAMP1, LAMP2, MAP1LC3A, MAP1LC3B, MAP1LC3C, MAP2K1, MAP2K3, MAPK1, MAPK14, MDM2, MLST8, MMP14, MTOR, PCNA, PIK3C3, PLAT, PLAU, PTEN, RAF1, RB1, RB1CC1, RNASEL, RSL1D1, SERPINB2, SERPINE1, SH3GLB1, SLC39A1, SLC39A2, SLC39A3, SLC39A4, SMAD3, SMAD4, SPARC, SQSTM1, SRC, TGFB1, THBS1, TNFSF15, TP53, ULK1, UVRAG, VTN
Column: 13048_2023_1338_MOESM2_ESM.xlsx-All_gene_lists-WP_SENESCENCE_AND_AUTOPHAGY_IN_CANCER
Caption: Totally, we obtained 1**2**  Additional file 2: Table S2. List of aging and senescence-associated genes

Genes (48): ABL1, AKT3, ARG2, B2M, BCL2L12, BCL6, BMAL1, BMPR1A, CDK6, CDKN2A, CGAS, EEF1E1, FBXO5, FOXM1, FZR1, HLA-G, HMGA1, HMGA2, ING2, KIR2DL4, KRAS, LMNA, MAP3K3, MARCHF5, MIF, NEK4, NEK6, NUAK1, PAWR, PLK2, PNPT1, PRKDC, PTEN, RBL1, RSL1D1, SIRT1, SLC30A10, TERF2, TERT, TP53, TWIST1, VASH1, WNT1, YBX1, YPEL3, ZKSCAN3, ZMPSTE24, ZNF277
Column: 13048_2023_1338_MOESM2_ESM.xlsx-All_gene_lists-GOBP_REGULATION_OF_CELL_AGING
Caption: Totally, we obtained 1**2**  Additional file 2: Table S2. List of aging and senescence-associated genes

Genes (15): ARG2, B2M, CDKN2A, CGAS, EEF1E1, HLA-G, HMGA1, HMGA2, KIR2DL4, KRAS, LMNA, PAWR, SIRT1, TP53, YPEL3
Column: 13048_2023_1338_MOESM2_ESM.xlsx-All_gene_lists-GOBP_POSITIVE_REGULATION_OF_CELL_AGING
Caption: Totally, we obtained 1**2**  Additional file 2: Table S2. List of aging and senescence-associated genes

Genes (16): ATM, ATR, CDKN1A, CDKN2A, CHEK1, CHEK2, CTC1, ERCC1, MME, PLA2R1, ROMO1, SERPINE1, TERT, TP53, WNT16, WRN
Column: 13048_2023_1338_MOESM2_ESM.xlsx-All_gene_lists-GOBP_REPLICATIVE_SENESCENCE
Caption: Totally, we obtained 1**2**  Additional file 2: Table S2. List of aging and senescence-associated genes

Genes (31): APOL1, APOL3, ATF3, BATF2, BIRC3, C3, CD163L1, CD82, CLDN1, COL17A1, CTSS, CXCL2, DUSP6, GCA, GMPR, GNG11, HERC5, ICAM1, IFI27, IL1B, IL32, ISG20, LGALS9, MLKL, MYD88, OASL, PLAU, PMAIP1, RSPO3, TNFAIP3, TNFRSF18
Column: 13048_2023_1338_MOESM2_ESM.xlsx-All_gene_lists-Purcell
Caption: Totally, we obtained 1**2**  Additional file 2: Table S2. List of aging and senescence-associated genes

Genes (125): ACVR1B, ANG, ANGPT1, ANGPTL4, AREG, AXL, BEX3, BMP2, BMP6, C3, CCL1, CCL13, CCL16, CCL2, CCL20, CCL24, CCL26, CCL3, CCL3L1, CCL4, CCL5, CCL7, CCL8, CD55, CD9, CSF1, CSF2, CSF2RB, CST4, CTNNB1, CTSB, CXCL1, CXCL10, CXCL12, CXCL16, CXCL2, CXCL3, CXCL8, CXCR2, DKK1, EDN1, EGF, EGFR, EREG, ESM1, ETS2, FAS, FGF1, FGF2, FGF7, GDF15, GEM, GMFG, HGF, HMGB1, ICAM1, ICAM3, IGF1, IGFBP1, IGFBP2, IGFBP3, IGFBP4, IGFBP5, IGFBP6, IGFBP7, IL10, IL13, IL15, IL18, IL1A, IL1B, IL2, IL32, IL6, IL6ST, IL7, INHA, IQGAP2, ITGA2, ITPKA, JUN, KITLG, LCP1, MIF, MMP1, MMP10, MMP12, MMP13, MMP14, MMP2, MMP3, MMP9, NAP1L4, NRG1, PAPPA, PECAM1, PGF, PIGF, PLAT, PLAU, PLAUR, PTBP1, PTGER2, PTGES, RPS6KA5, SCAMP4, SELPLG, SEMA3F, SERPINB4, SERPINE1, SERPINE2, SPP1, SPX, TIMP2, TNF, TNFRSF10C, TNFRSF11B, TNFRSF1A, TNFRSF1B, TUBGCP2, VEGFA, VEGFC, VGF, WNT16, WNT2
Column: 13048_2023_1338_MOESM2_ESM.xlsx-All_gene_lists-SenMayo
Caption: Totally, we obtained 1**2**  Additional file 2: Table S2. List of aging and senescence-associated genes

Genes (25): ANXA3, ARRDC4, CXCR2, DDIT3, EFEMP1, EIF5A2, HAUS4, HMGA1, HMGB1, ID4, IQGAP2, LMNB1, LYZ, MAP4K1, NBN, NINJ1, PECAM1, PLAUR, RIGI, RNF213, SELPLG, SMC5, SYK, TXNIP, VEGFC
Column: 13048_2023_1338_MOESM3_ESM.xlsx-Sheet1-SVM-RFE
Caption: In addition, the 7**3**  Additional file 3: Table S3. Gene lists of the WGCNA key modules and SVM-RFE algorithm

Genes (80): AAMDC, ABCA4, AGTR2, AMER1, ARC, ART4, BMP8B, CAPN6, CCDC7, CCDC81, CCP110, CDC42BPB, DLGAP1, DNAJB7, DPY19L2, DTHD1, EFHC2, ELFN2, EQTN, FAM216B, GBX2, GRHL3, HCAR1, HM13, HOXB1, IFNK, KCNIP2, KCNK2, KCNQ2, KCNV2, KIF1A, KLK6, KRT77, LY6K, MAPK4, METTL21C, MLLT1, MRGPRF, NID1, NODAL, NOL4, NPPB, NR2E1, ONECUT2, OR12D3, OR1A1, OR2L13, OR8B8, OTUD7A, PDE3A, PPP1R12B, PSEN1, PTH, RDH10, RIPK4, SCGB2B2, SEMG2, SFTA2, SKA1, SOX18, SYT12, TAC1, TEX12, TMED6, TMEFF2, TMEM171, TSGA10, TSSK1B, TTC39A, TTLL2, UBE3D, ULK4, USP25, UTS2, VTCN1, ZC2HC1A, ZFP57, ZNF221, ZNF292, ZNF736
Column: 13048_2023_1338_MOESM3_ESM.xlsx-Sheet1-Magenta
Caption: In addition, the 7**3**  Additional file 3: Table S3. Gene lists of the WGCNA key modules and SVM-RFE algorithm

Genes (86): ABHD3, ACTN1, ANXA3, APBB1IP, AQP9, ARG1, BCL2A1, BNIP3, C16orf54, C1orf53, CASP1, CASP5, CITED1, CKB, CLEC4A, CMTM2, CREB5, CSF2RB, CTSS, CXCR1, CXCR2, CYP4F3, CYTIP, DDX52, DOCK8, DUSP18, ECH1, EVI2B, FBXL13, FCAR, FLI1, FRAT2, GAPT, GCA, GIMAP7, GLT1D1, HAL, HCAR3, HEY1, IGSF6, IL18RAP, IL1RAP, IQGAP2, KCNJ15, KCNJ2, KRT23, LBH, LILRA3, LMNB1, LPCAT2, LRG1, LRRK2, LYN, MCTP2, MGAM, MME, MNDA, MOB3B, MYH11, OSBPL8, P2RY13, P2RY14, PELI1, PROK2, PTGDR, PTGES, PTPRC, RAB11FIP1, RGS18, RNF144B, S100A12, SELL, SIRPB1, SLPI, SORL1, STEAP4, TLR1, TMEM154, TMEM71, TNFSF14, TOP2A, UBASH3B, VNN1, VNN2, WIPF1, YPEL3
Column: 13048_2023_1338_MOESM3_ESM.xlsx-Sheet1-Purple
Caption: In addition, the 7**3**  Additional file 3: Table S3. Gene lists of the WGCNA key modules and SVM-RFE algorithm

Paper: PMC10770899
